Paper: PMC8357687
Gene lists read by software from the paper's tables and supplementary files (Rummagene). Names were converted to human gene symbols, whatever the organism studied; row order is not kept.

Column: 401_2021_2343_MOESM13_ESM.xlsx-Results-rbp_hgnc_symbol; 401_2021_2343_MOESM13_ESM.xlsx-Results-ensembl_id
Caption: Supplementary file13 (XLSX 9 KB)
Genes (6): HNRNPM, HNRNPC, SRSF9, TRA2B, PCBP2, HNRNPF

Column: 401_2021_2343_MOESM5_ESM.xlsx-Genes-hgnc_symbol
Caption: Supplementary file5 (XLSX 20 KB)
Genes (70): TAPBP, HSPA1B, GSTM1, LHX8, RPS4Y1, NLGN4Y, DAXX, CEMIP, ONECUT2, FLOT1, DDX3Y, SV2C, COL11A2, PYCR3, PCDHA1, EIF1AY, HSPA1L, SOCS7, SERF1B, GABRQ, SCG5, HLA-DRB1, HLA-B, PCDHA12, OTUB2, MOG, MBOAT7, MAML1, MICA, KDM5D, STRIT1, ZFY, SIX3, ARHGAP27, CD177, LILRB4, DDX39B, APBA2, SYT2, TTYH1, TAP2, CANX, PVALB, GABBR1, POLR1H, SYNDIG1L, NUTM2A, RBFOX2, OCLN, EHMT2, ENTREP2, UTY, HLA-C, INTS3, EPN3, ECEL1, DDR1, DOC2B, GON7, WDR46, PRRC2A, VPS52, COG5, TNXB, HLA-A, HLA-DRA, SMIM10L1, USP9Y, VARS2, HLA-DMA

Column: 401_2021_2343_MOESM4_ESM.xlsx-Genes-ensembl_id
Caption: Supplementary file4 (XLSX 16 KB)
Genes (39): LRRC14B, PCOLCE2, PRPF38A, ZNF649, ODF1, PLEKHD1, RDH12, STRIT1, GPR21, ARK2N, INTS3, STARD10, CEACAM21, DPAGT1, ALPK2, BAMBI, TEK, FAM20A, TMEM217, TMEM72, DAB1, CHMP4C, SPAG6, NRIP2, NKX1-2, SHOX2, CCDC50, EMB, SLC35D3, NUTM2A, PCDHGB2, GBX2, HLA-B, PANK4, RGS16, HMOX2, S100A10, USP32, RSPH3

Column: 401_2021_2343_MOESM4_ESM.xlsx-Genes-hgnc_symbol
Caption: Supplementary file4 (XLSX 16 KB)
Genes (42): SOCS7, CHMP4C, DAB1, SCG5, LRRC14B, SLC35D3, INTS3, RSPH3, BAMBI, HMOX2, TMEM72, GBX2, ARK2N, ALPK2, PCOLCE2, PANK4, PLEKHD1, GPR21, PRPF38A, NUTM2A, HLA-B, TEK, SPAG6, TMEM217, SHOX2, NKX1-2, DPAGT1, STRIT1, USP32, LILRB4, CCDC50, STARD10, CEACAM21, NRIP2, S100A10, PCDHGB2, RDH12, ZNF649, ODF1, EMB, RGS16, FAM20A
